Paper: PMC8968030
Gene lists read by software from the paper's tables and supplementary files (Rummagene). Names were converted to human gene symbols, whatever the organism studied; row order is not kept.

Column: Table_4.DOCX-0-Uniprot_Protein_Identification_Code
Caption: identifying the RGG or RG motif as previously reported (Thandapani et al., 2013 and **Supplementary Table 4**)  Symmetrically dimethylated arginine residues of PRMT5 substrates in oligodendrocyte lineage cells. List of PRMT5 substrates, their Uniprot Protein Identification Codes and accession numbers, and the specific arginines residues identified as symmetrically dimethylated in the controls but not in PRMT5 knockdown cells  Click here for additional data file
Genes (34): ALYREF, AVEN, BAZ1A, CDC42EP1, CNBP, COIL, DHX9, EWSR1, FMR1, FUBP1, FUS, G3BP1, G3BP2, H2AZ1, HNRNPD, HNRNPK, HNRNPU, KHSRP, LSM4, NDE1, NFXL1, PAIP1, PRR3, RBM26, RBM3, RBM33, SF3B2, SFPQ, SRSF1, TAF15, WASL, WDR33, YLPM1, YRDC
